Paper: PMC10978870
Gene lists read by software from the paper's tables and supplementary files (Rummagene). Names were converted to human gene symbols, whatever the organism studied; row order is not kept.

Column: 41420_2024_1924_MOESM1_ESM.docx-1-Unnamed_0
Genes (24): BDNF CCL17 CCL19 CCL2 CCL20 CCL5 CCL7 CD14 CD40LG CFD CHI3L1 CRP CXCL1 CXCL10 CXCL11 CXCL12 CXCL5 CXCL9 DPP4 EGF PF4 TFRC TNFRSF8 TNFSF13B

Column: 41420_2024_1924_MOESM1_ESM.docx-3-
Genes (25): CCL11 CCL17 CCL2 CCL21 CCL22 CD14 CD40 CD93 CRP CXCL1 CXCL10 CXCL13 CXCL16 CXCL2 CXCL5 DPP4 GDF15 HGF ICAM1 IGFBP3 IGFBP5 IGFBP6 IL11 SELE TNFSF13B
